Paper: PMC6662611
Gene lists read by software from the paper's tables and supplementary files (Rummagene). Names were converted to human gene symbols, whatever the organism studied; row order is not kept.

Column: v1.xml-Table_1-Gene
Genes (13): SMN2, RHD, FCGR3B, GPRC5B, UGT2B17, C4A, TSPAN8, CCL3L1, CYP21A2, CYP2D6, NEGR1, LPA, IRGM
